Paper: PMC4317774 (part 1 of 2)
Gene lists read by software from the paper's tables and supplementary files (Rummagene). Names were converted to human gene symbols, whatever the organism studied; row order is not kept.

Column: cas0106-0115-sd2.xlsx-Table_S4-Unnamed_1; cas0106-0115-sd2.xlsx-Table_S5-Unnamed_1
Caption: tissue sections from 156 other GIST cases were examined immunohistochemically for independent validation (Suppl. **Table S1**)
Genes (2483): ECI2, ASPN, EDF1, HSPB7, TNPO1, ARL1, SLC27A6, HNRNPM, NAA15, GSTM5, ADI1, QDPR, MTR, RNF14, U2AF1, HAAO, EIF3F, NDUFAB1, SPR, F2, DEF6, SART3, PPM1F, SPCS2, VPS26A, ATIC, A2M, RWDD1, AARS1, MCAM, CEND1, ALDOB, TPM2, PTMS, PCBP2, APRT, RAD50, TOM1L2, APOL2, DLD, UBA3, TGM2, OSBP, NDUFA9, SF3A3, GNAS, AHNAK2, EXOC6B, MTHFD1, PCCA, APOA4, PCBD1, DNAJB11, RNF213, KIF13B, CAMK2D, DDAH2, C17orf75, COG5, ACTR3, SRSF3, YWHAH, GNG12, LEMD2, RPL36, PRKACB, RELCH, H1-2, DHX9, NDUFB8, CRKL, SLIRP, TNN, CSTF3, VPS35, PICALM, RANBP1, NNMT, MRPL48, S100A16, YARS1, ZC3HAV1L, AP2A2, SPTA1, RTRAF, POLR2C, FHL2, GPD1L, C6, ERO1A, EEF1A2, KPNA2, BAD, IPO8, CTSD, TNS1, HEATR3, HSPD1, TIPRL, HMOX2, PLG, ABHD10, HAX1, PLAA, SH3GL1, PPIE, NCSTN, STAT6, TACO1, ROCK2, OLA1, ANK2, GGH, UNC119B, SMDT1, SNAP23, HSDL2, SRSF1, MAPRE2, PROS1, TXN, CFB, ALAD, NAA10, LRPPRC, FBP1, KRT6A, PPP1R18, FLOT1, SNRNP200, ETFA, RACK1, DOCK8, RAB3GAP2, ANXA1, KANK2, TMEM14C, CTSB, VWA5A, CA1, DOCK6, TUBB2A, DAGLB, SNRPD3, DYNC1LI1, CAB39, PFN2, HNRNPD, SAR1A, IGF2R, DLST, COPB2, SORBS3, PURB, UBE2M, TPM3, PIN1, ACTR1A, SFRP1, CHMP1B, MPRIP, DPYSL3, PRELP, ABCB1, HMGN5, COX7A1, TST, ANXA2, BDH2, COL12A1, EIF2S1, SAP18, SNX12, RPS27, EHD4, SERPINC1, SNX5, SNRPD1, COPS3, SEPTIN11, TAP1, TM9SF3, PDCD5, ITPK1, COX6B1, NKIRAS1, SGTA, NDUFB1, PLS3, B2M, FAM162A, TOMM70, EPB41L3, VPS13C, AFG3L2, DYNC1I1, MAP1S, CISD1, CNTN1, EEA1, H2BC13, NAMPT, RABGAP1, SYNGR2, FLNA, MRPS26, HM13, PYGB, SDHB, CIAPIN1, PBDC1, VWA8, KRT9, EIF3I, HSPB6, STAG1, RAP2A, RRBP1, TAF15, TBCB, PRSS3, SLC25A24, PIR, SAA4, PTGIS, C4BPA, STX17, FCHO2, PCYOX1, TRPV2, GUK1, PQBP1, ALDH1A3, NUDT9, PDIA3, DSTN, HTRA2, PEX11B, PDE4C, H2BC3, CNN1, CTBP1, FN3K, HNRNPA0, COLGALT1, PSMD4, OCIAD1, COX6A1, MYL6, SCAMP3, HEBP1, THTPA, ACADM, AIFM2, ANXA11, SRPRB, PTPRG, TXNL4A, VPS37B, TOMM6, ECPAS, CADPS, ME1, EZR, HNRNPU, REEP5, RAB10, NECAP2, DYNC1H1, NUTF2, USP9X, JMJD7, NDUFAF3, ATP6V1F, CRYBG3, TOMM22, CACNA2D1, MOB1B, CD99, PRDX4, LIMCH1, NDUFS6, UBE2L3, MAVS, PCCB, TXNRD1, NDUFB7, WASF1, SEC61A1, DDX5, LAMA5, IDH3A, SNAP29, CARHSP1, SPTB, KRT2, ACTC1, GBP2, LANCL1, GIMAP1, ILF3, SNRNP27, CS, MRPL1, MEIS1, EHD2, PTK7, MYL12A, PSMC6, S100A1, TUBGCP2, C8B, EIF4A2, CWC15, ANP32E, ACADVL, DCTN2, CLASP1, HIKESHI, MCU, HSPG2, FTL, ANXA6, OLFML3, ITSN1, PC, SYPL1, TTI1, ATP5F1B, SCAMP4, PEX14, OSTF1, DENR, DCTN1, ITPA, HBB, ECHDC1, DYNC1LI2, DOCK9, RPL21, DHX15, PYCARD, ALDH9A1, LRRFIP1, NUDCD2, PLIN3, LRG1, GCSH, RPL6, MSI2, MMP2, RPS21, PITRM1, C6orf163, DDX23, KCMF1, MRPL12, INSR, GSTT2, CD9, TMEM109, TBCA, MAGOH, PIK3C3, NME3, CST3, SNF8, THY1, CYBB, ARPC4, PDLIM5, HP, CARS2, MANF, VPS18, MARCKS, RDH11, PON2, ATP6V0D1, EPN1, RAI14, RPS5, AMPD3, DOCK10, APOE, CENPF, BCAM, CSRP2, PPP2R2A, COX5A, CHCHD3, CASP1, RPL5, CYP1B1, HMGCL, HEBP2, BMP2K, CLPB, CYGB, APOOL, YLPM1, APOC2, LMAN1, ACLY, SSC5D, LYPLA2, SPTBN2, EXOC8, NDUFS7, NUP35, RAP2C, FKBP1A, SF3B4, SERBP1, SH3BGRL, FH, CUL5, FLOT2, PSMB6, SEPTIN9, AKAP8, ALDH2, CAPG, GMPPB, H2AZ2, STX16, TIMM23B, SERPINF1, TMEM205, RAP1B, CNDP2, AHSA1, IRAK4, GSTM2, SACM1L, PDIA6, KRT8, MON2, EIF2B1, SRSF9, RAP1A, LMAN2L, GOT1, PSMB10, ATAD1, CLEC3B, RAB11B, DNAJA2, TARDBP, PTBP1, LRSAM1, TMBIM1, MICOS10, CD74, NIPSNAP3B, EEF1A1, NIPSNAP2, HBG2, ARL2BP, ELP1, ROCK1, ACSL4, EXOC4, GPRASP1, DHRS7, CTTN, TMT1A, GMPR2, P4HB, MRPL46, PAIP2, SRM, NDUFA11, ARPC5, DNM1L, DDX6, QSOX1, TRAPPC3, RPL4, TRAPPC8, RIDA, CAPN1, IRAG1, RALA, RPAP1, DPM1, CNP, ACADSB, AKAP1, ADK, ITGB1, KPNA4, RHOG, PRPSAP1, CDC37, SDC2, DNAJB2, ANPEP, HARS2, PRDX5, HSD17B12, UFM1, SNX18, PPIA, UBE2I, HNRNPA2B1, LAMA2, MMAB, FBLN5, CYRIB, MAP2K3, VAMP4, CHID1, ALDOC, FXYD6, EIF3E, TUBB, PSMB4, HYOU1, CPOX, GLO1, VPS51, ETFDH, MDH1, ACAT1, FMOD, PAFAH1B3, GYPA, IPO11, PSMC1, CA3, HRG, PDHX, HSPA12A, RUVBL1, NDUFS2, EXOC2, CFAP20, NIBAN2, MRPL49, SMIM20, MTARC2, PRKG1, NRP2, PNKD, CAPZB, RNH1, STX8, CSNK1A1L, SNU13, HRAS, MYDGF, NIF3L1, GATD3, LSM7, ARL3, ATP1B1, TOP2B, COPZ1, FNBP1, HNRNPL, TNFAIP8, WDR5, TUBG1, TAX1BP3, RAB7A, UQCRC1, CNPY3, PGK1, SAFB2, EFHD2, HIGD1A, POLR2B, HSPA5, ARHGAP4, APIP, FTO, FBLN1, SERPINA7, NDUFA7, VPS16, SLIT1, SPTAN1, UBE2Q1, BCLAF1, PSMD14, DBI, APEH, STAB1, EEF2, C1QC, AIDA, NUP205, RPL8, LSM12, LRPAP1, ARPC3, GANAB, CRABP2, LPCAT2, ITPR1, UCHL1, PFDN4, ADD1, TPP2, MCFD2, NCDN, SKIC8, HNRNPC, SURF1, RPS11, COL5A2, ARMC10, DOP1B, SYNCRIP, COPG2, RPL12, APCS, NDUFA2, ISOC2, HSPA4, PAXX, RPS14, RPA3, HLA-A, SEL1L, PSMB8, LANCL2, TRIM23, RTN1, UQCR10, OXCT1, FAM120A, SEPTIN10, PNN, HNRNPR, PHGDH, RPL3, RAB4A, SUMF2, TGOLN2, YWHAB, DCPS, POLE, PSMD2, TPM1, ATP6V1H, USP47, ERP29, EEF1G, PRKAR1A, NPEPL1, ALYREF, PAGE2, SERPINA1, HDHD2, EIF3C, NPLOC4, ATP2B4, EIF5, MYO1D, UQCR11, COMMD4, EPS15, WASHC5, MTX1, HMGN1, COPS2, ADD3, PPIB, ELAVL1, SLK, PTPA, CAT, HDGFL3, SNX2, NDUFAF2, BGN, ENDOD1, NUP107, CKAP5, DDX1, KDELR2, CHMP6, PITPNB, CTPS1, ATP5PB, SAMHD1, AHCY, EPB41L2, NFASC, STX6, ATP6V1B2, ADH1A, RAB5C, CARD11, ABHD12, CD163, PLCXD3, GSR, HSP90AB1, ORM2, TMOD3, ITIH3, ALDH1B1, ARL6IP1, BID, RPA2, GAMT, PTPRC, PFDN2, EFR3A, CNOT7, ANO1, NUMA1, MAT2B, PSPH, UBL4A, HADHB, LSP1, LMNA, C1QB, DDX19A, MTPN, RPS9, CSNK2A1, RBP4, CTSS, CLIP2, CYFIP1, BLOC1S2, STX12, PALLD, SUCLG1, RDH13, ATG7, SEC61B, GADD45GIP1, MRFAP1, GPX1, GNAI2, THBS1, TMED4, COA6, RDX, FKBP11, SORT1, CLTC, BATF, MX1, HNRNPF, MAPK1, SRSF7, EIF4A1, NUDT4, GET3, PRDX6, RHEB, CACYBP, RARS1, MRPS27, MMS19, UBA1, CYB5R3, LARS1, U2AF2, POLR2E, TF, SLC2A1, PLEC, HSD17B10, UBA6, NPEPPS, ENG, AGRN, EMILIN1, CBX1, AHSG, EPHX1, HEXA, BORCS5, IDH2, NME1, PDLIM3, SCFD1, UFC1, GGA3, DOCK1, DAD1, PRKACA, MRPS25, SSB, CAPZA2, GSN, APOD, PHB2, CHCHD6, NME2, TPI1, NT5E, ATP5ME, ATP1A3, GART, ISCU, PAAF1, NOL3, GPX3, MYOF, PSMA4, SUCLG2, HDHD3, EMD, LARP1, TXNL1, DPT, FKBP4, STXBP3, CLTB, GSTO1, RPS29, NXN, PDE1A, TUBB4B, FARSB, AKR7A2, HSP90AA1, GPX7, HSD11B1, PTCD3, GOT2, NDUFA12, PSIP1, RAB14, PSMC2, DECR2, MYH10, RPL18, CCT4, ENOPH1, MOXD1, PGRMC2, TPM4, PRRC1, GCN1, SPAG9, PLP2, GLRX3, IMPDH2, LBR, KDM1A, POGLUT3, BLVRA, CNN2, APOL1, ENO1, UFD1, TJP2, LTA4H, AP3S1, KPNA1, RAB24, PTPN9, EFTUD2, FGG, NUDCD3, TFG, COPG1, ITGA4, HNMT, ORM1, AFAP1L2, SLC25A12, EWSR1, TUBA4A, IPO9, PAIP1, LCN2, CPNE1, SNX9, GPI, UQCRB, DHRS4, RPS23, SEC16A, BET1, NDUFV1, ERLIN2, RAVER1, UGGT1, CLTA, CORO1A, ANP32A, KPNA5, ISLR, FBXO6, TARS1, SMARCC1, SEPTIN6, MATN2, WAPL, C5, ANKFY1, CCT3, SCYL2, DCXR, BAG6, NFIA, NIPSNAP1, HSD17B8, RAB6B, EIF6, ZFYVE16, RPLP2, DCTPP1, KPNB1, MACF1, CUL1, RBP1, BST2, USP5, DCTN5, RPRD1B, CD63, GUCY1B1, KRT4, ARF1, COL3A1, ILF2, GNPDA2, MAT2A, RPS15A, HCLS1, TLN2, CALM1, PDXP, PYM1, USP7, RPN2, PCMT1, TPT1, VTN, H2AC1, XPO5, INPP1, NEDD8, GIPC1, EPHA4, CLNS1A, FHL1, SNX6, SUPT16H, VAT1, C1R, RPS12, SERPINH1, CRIP2, NANS, SLC4A4, CD81, BAG3, EXOC7, CMBL, RPL23, UQCRQ, RRAGC, DIXDC1, CAPRIN1, FASN, BTN3A2, STOML2, FTH1, SDCBP, SUCLA2, PARVG, NHERF1, ACAD9, VIM, RAB34, PCNP, FLNC, HSD17B4, LAMP2, TNXB, PSMD7, SGCD, U2SURP, TTLL12, ASF1A, TWF1, USP11, CDC42EP5, CSRP1, EFEMP1, SLC35F6, TCP1, PDPR, KRT77, GUCY1A1, ABCB11, ITIH4, NDUFS3, MOCS2, RBM25, EIF3M, LAMTOR1, MRPL18, PPIL1, TUBA1A, ANXA4, UFL1, F13A1, ATP5MG, HIBADH, COMMD5, S100A8, RNPS1, SURF4, GLRX, SHOC2, FUS, C1QTNF5, PURA, ME2, HNRNPA3, PDXDC1, TCEA1, PTPN12, PSMB1, SEC31A, SMARCA5, ARF5, CCT5, FKBP3, PAFAH1B1, UQCRC2, LZTFL1, ATP5MC1, COTL1, CTNNA1, ARHGDIB, MRPS34, HLA-DQB1, HNRNPK, TIMP1, PSPC1, BCAP31, GCA, RAB43, HK1, MCCC2, LONP1, PPIH, LGALS3BP, PTP4A3, RPE, FIS1, LPP, PIP4P2, CNRIP1, LAMB1, CIRBP, AKR1B1, SPON2, GOLGA3, SAFB, PDHB, AMPD2, SFXN1, SMYD4, UQCC1, FCER1G, CSNK2A2, SRRM2, OPTN, KBTBD11, ECI1, CYC1, DSG2, TPR, PDXK, LIN7C, CLIC1, PSMD8, NDUFA10, DUT, PABPC1, PHPT1, AMT, SEPTIN7, RCN2, RPS28, SET, PSMC4, CAMK1, PSAT1, MRPS2, S100A11, COPS5, NEFM, SEC24C, BCAT2, CLPTM1, ACTL6A, SEC11A, PDLIM7, EIF3G, PALD1, DAZAP1, ECH1, RAB3A, GPX8, GRB2, MYADM, HADHA, CDK5RAP3, ACAA1, HUWE1, GBE1, CPSF6, UACA, TOR1A, EIF4B, MTAP, ARPC2, XPNPEP3, RAD23B, PPP1R13L, CLCF1, GAK, PSMC5, STOM, SCP2, FANCC, XPO1, P4HA1, PBXIP1, HSPA8, PPP1CA, CADM1, HNRNPA1, PIK3CG, CNPY2, COMMD9, XPO4, MTHFD1L, REM1, TRA2B, CAPNS1, SRP9, SMU1, MSN, ADD2, UBAP2L, TRIM55, UBR2, NNT, BLVRB, UBE4A, COL15A1, AARS2, DDX46, LSM4, UTRN, PSMA3, RAN, CAST, RBM8A, MRPS22, TMEM263, TTR, RPS18, CRK, TUFM, NDUFS1, PRKAA1, NDUFS8, TBC1D9B, AAK1, NTPCR, PA2G4, IFITM3, PDCD4, MZT2B, GNAI3, CERT1, TIMM44, FARSA, DNPEP, CCAR2, NDUFB4, ZFX, MAGED2, CFH, GNPDA1, FGB, ERAP1, HINT2, ARHGEF7, BZW1, SIAE, SLC4A1, OPA1, CFHR1, HNRNPAB, PTGES3, SAR1B, RAB1B, TMX4, CD44, HDAC2, PMPCA, YWHAG, SND1, EIF3K, GOLPH3L, POSTN, CPN2, GPS1, EPS15L1, CD14, ATP5MK, ACOT13, NCALD, COXFA4, HINT1, PSMC3, PARK7, C3, PFDN6, ALDH6A1, NUDT2, LDHA, LMNB2, SH3BGRL2, SCARB2, TNC, MTCH2, BCL2L13, DDRGK1, GLOD4, RBM12B, PLA2G4A, AGL, SH3BGRL3, UROD, NIPSNAP3A, PPP2R1A, PLEKHO2, FBL, MBD3, GYPC, PCBP1, EIF3J, LDHB, HSPA9, CORO7, EEF1E1, RBMX, SERPINB6, FGL2, GBP4, INTS1, SYNJ2BP, DPP10, NDUFA6, TNS2, CHKB, ITGA2, TBCD, PRKAR2A, GNG2, EPM2AIP1, NMI, MYH9, GALK1, RHOA, DIABLO, ACAA2, MDH2, TIMM13, RAB21, COPB1, RTN3, VKORC1L1, PRKDC, RAB13, PRG4, ATP5PO, DLAT, FIP1L1, GC, ATP6AP2, CCT8, KCTD12, CAD, OBSCN, AHNAK, PTGES2, TIMM50, FCGRT, ATP2A3, PLCG1, SNX3, DAB2IP, GSTM3, SMCHD1, EIF5A, SELENOH, PFN1, GLUD1, NUDC, MPST, AFG2A, RANBP2, SFPQ, NDUFA3, HPR, KHDRBS1, RPS6KA1, PLOD2, COPS8, RAB6C, P3H1, MRPS23, AGFG2, CALD1, COMMD7, CDK4, IAH1, MESD, ALDH1A2, PPA1, PLCB1, SKP1, PGD, PRAF2, NDUFA13, ERH, SSR4, UNC45A, COX6C, SNRPC, GTF2I, ATP6V1A, CAP2, UBE2N, TIMP2, NDUFC2, MACROH2A1, CNPY4, VTA1, CORO1B, LRP1, SLC12A2, PUDP, NSFL1C, EMC7, PRPS1, XPNPEP1, ATP5PD, GPX4, GTF2B, RALY, TCEAL5, HSPE1, MPI, ANXA5, VAMP5, DNAJA3, TAGLN3, CDC42BPB, KTN1, SLC25A6, STT3A, SSRP1, MVP, TIMMDC1, PHB1, PLXNB2, ATP5PF, ITIH1, CHORDC1, MGLL, LY6H, UBE2V2, RPN1, SNRPB2, ARHGDIA, VPS29, SIRAL1, LAP3, KLF8, BCL2L1, NDUFB5, DCAKD, DYNC1I2, SEC23A, CDKN2A, ITGA3, DEK, FKBP15, BACC1, IARS1, LHPP, DNAJC19, PLEK, ARFGEF1, TPPP3, GNB2, NOMO1, MAP4, XPO7, ELOB, TRIM28, GAPVD1, WWC2, ERAP2, SYCP1, PGLS, CFL2, RAB3D, PPP6C, HSD17B11, ARL6IP5, STX4, SLC16A3, ACOT7, C4B, ASAH1, ARCN1, GNA11, RPS19, PRPF8, GFPT1, SPON1, MAPRE1, PSMB7, RPS20, SLC25A5, IDH3G, GNAO1, PPM1A, AIF1, APPL1, AIMP1, LSM6, CHD4, EEF1D, MYO6, DNPH1, PSMD5, DLG1, NID2, PRDM11, SYNE1, PRDX2, MGST3, RPS25, IQGAP2, CTSL, FDPS, KIT, COX7A2, GLS, IPO5, SF1, DPY30, NSF, ZYX, PRPF40A, RSU1, TGFBI, RAD23A, ERP44, AASS, EXOG, UBE2K, EPRS1, ATXN10, PAICS, EIF2B2, TMX3, TAP2, PPA2, C9, HMCN1, DCTN3, EIF1B, IDH3B, NES, NPR3, RAB11A, PARP14, GBP1, RAB12, APOL3, TIGAR, PSMA7, COL18A1, HLA-B, ALDH18A1, TMED7, RPS6, PSMB3, ACO2, NT5DC1, CDV3, AFDN, HSPA1A, NT5C2, PXDN, CRYL1, SUMO2, SERPINB9, RTCB, SRSF4, ITGA1, PEX19, RAB8A, STK39, TMPO, JCHAIN, PSMA5, HSPA4L, RAB1A, CSNK2B, CAPZA1, RAB23, HSP90B1, ETHE1, ACTBL2, NXF1, TMEM43, ANKH, SERPING1, ELOC, USP4, ADA, MTCH1, SRP14, SPARCL1, PPP4C, EEF1B2, PARVA, ENTPD1, APOB, LETM1, PRDX1, GIT1, LMAN2, PRKAR2B, C1S, ADPRS, ATP1A1, IPO7, PIK3AP1, NUP210, FLII, PLXDC1, PIP4K2A, CPNE3, MYO1C, HPX, ECHDC3, PPP1R2B, RECK, RAB9A, SOD1, DBNL, MAP2K2, CYB5B, ADSS2, RFC5, GRPEL1, RECQL, DDX3X, RPL31, GORASP2, SLC9A2, PDCD6, MGMT, RPS3A, CCAR1, PCYT1A, FABP5, OGN, RPS16, SCRN2, SNRPE, FKBP14, GSTK1, TALDO1, MPC2, HSPB1, PPP1R7, PREP, ARHGAP1, SNX4, CHCHD4, LCP1, NAE1, SNAPIN, CARS1, RPL11, PTMA, PSMA6, TDRP, HNRNPUL2, EMC8, NPTN, EIF3B, PLOD3, SLC25A11, LGALS1, ABHD14B, UBR4, COL6A3, PPP1R12A, DARS1, PRKAG1, SCRIB, MAP1B, ARPC1A, TRA2A, ITIH2, CTSZ, BUB3, EIF4G1, COX17, CPSF2, UPF1, PCBD2, RPS7, PUF60, CD276, MCTS1, CYBRD1, TUBB3, VMAC, PAXBP1, DHTKD1, MXRA5, PLCXD2, GSDME, RPL9, MSR1, S100A6, KIF3A, FABP4, GPSM1, BCKDHB, LBP, HADH, CKB, NUCKS1, SEC24B, LAMC1, RAB2A, ARPC1B, C1QA, PLPBP, PRKCQ, AZGP1, SEPHS1, TECR, RFK, RO60, GMPS, HACD3, TTC7B, HIGD2A, SRC, CAP1, MAN2C1, BCL2, APOA1, NDUFB9, PSMD1, KRT18, LUC7L2, ATXN2, ALDOA, SHE, DIAPH1, THOP1, CARD19, NUCB1, PPT1, FLACC1, MSH2, MECP2, DAP3, MATR3, TXNDC5, TPBG, TAGLN2, MT-ATP6, TRAP1, WARS2, HDLBP, LMNB1, COX4I1, ISYNA1, CFI, SP100, RHOT2, PPP2CA, FERMT2, MAP2K6, CHMP4A, MRPS18B, PARP1, AFM, NAXD, ERGIC1, SPTBN1, GNA13, GRHPR, PIGS, FDXR, PSMA2, CPPED1, CNOT12, TUBB6, SLC25A22, PODN, KRT10, VWF, SF3A1, TSC22D2, PMPCB, MXRA7, LUM, CBFB, YBX1, ACTN4, KDSR, PDAP1, GLG1, PRKD1, PSAP, DDB1, DPYSL2, ABCC4, SUB1, PSMD10, SLC25A4, MEMO1, MIPEP, TOLLIP, NUDT16, PSMB9, C1QL1, DBN1, MRPL47, PSMD6, MTX2, PGLYRP2, HAGH, RPL17, TMED9, CYB5A, NDUFAF4, THRAP3, CTSC, TSFM, CKAP4, TUBA1C, CCT2, IARS2, MAP2K1, COL14A1, HAPLN1, EIF1AX, CTSA, GPN1, TOR1AIP1, ATP5F1C, CUTA, SGCE, CTNNB1, DPP3, C6orf120, TNPO2, CHMP7, NDUFV3, COPE, HLA-DRB1, SON, TSC22D4, TSLIG3B, CHMP5, SNCA, ARL8B, SERPINB1, CLPP, ECHS1, RDH14, CAVIN3, MRPL13, NUDT21, APEX1, RRAS, IMMT, HSBP1, TPP1, STMN1, SF3B1, C7, PAK2, ALDH1L2, LSM2, PFKM, SNRPA, LPA, LZIC, CYRIA, CLYBL, USO1, PSMB2, KBTBD3, MFAP4, ACIN1, NAPA, PEBP1, PPP1CB, ESD, VPS4B, PKM, HARS1, DHX38, H2AC4, PARP9, NME4, IPO4, RPS3, ACTR2, H1-5, UQCRFS1, RASGRP3, HNRNPH2, H4C1, FAHD1, G3BP2, G3BP1, DECR1, CDIPT, SF3B3, WNK2, SRSF10, RPSA, LASP1, FN1, SIRT3, FERMT3, SEC13, COQ9, AAMDC, HMGA2, HDAC6, MAN2B1, BAX, NASP, OAT, POR, TMOD1, DCTD, ITM2C, PDE5A, ACP1, USP14, PRPS2, CIMAP3, PON1, SHROOM3, PGM2, VDAC1, ABHD11, AGT, NUP155, IVD, NUP85, VCAM1, HMGB1, CCT7, ACSL1, PSME2, ADAR, MYH11, LYPLA1, EIF4A3, OGDH, HSPH1, COL1A1, CP, CAV1, SKIC2, H2AC18, PDZD11, RAB18, S100A13, CALU, AMBP, EDC4, ACO1, AP1B1, SRRM1, MSRA, BCAP29, ESYT1, CASP4, BOLA2, PRXL2A, YKT6, PEPD, DGLUCY, OXR1, ACADS, RAC1, KGD4, SF3B2, MRPS28, CHMP2A, MYLK, ETFB, NDUFA5, SIGMAR1, MOGS, ACTA2, GPC6, ACTN1, COG7, CAPN2, PRMT1, GSTM1, UBQLN2, GNAQ, AP3M1, BLOC1S6, PITPNA, SPCS3, HBD, SNX1, RPL22, NIT1, KRT13, RAB3GAP1, STAG2, INTS4, STIP1, HEXB, COMMD2, NEK9, CTNNA3, CLEC11A, SLFN5, RPLP1, NDUFS4, FLNB, DPP4, RAB4B, UBA2, EIF4E, PFKP, IDH1, NUBP1, AKR7A3, UBA7, APMAP, WBP2, COPS6, LIMA1, CLIC2, NUBP2, TP53BP1, GSTP1, ARL2, DR1, PAFAH1B2, RPS4X, HIBCH, SNRPA1, SORD, SRPRA, WDR82, ALDH7A1, HNRNPUL1, CDS2, CCDC12, PSMD11, DUSP3, ABAT, SYNM, EML2, ENO2, VCAN, CSTB, FKBP5, HELLS, NUCB2, GAPDH, SQOR, SOD3, NDUFB6, EIF3A, NID1, DYNLRB1, PPME1, CSPG4, PDE1B, ECM1, COL1A2, ATP6V1E1, PRDX3, FUBP1, TSN, UBE2L6, MAPK3, BASP1, FHIT, RPL7, MAP1LC3B, RCN1, SZRD1, KIF16B, CLIC4, CYBA, ZC3H4, EIF5B, COA3, BABAM2, BTN3A3, SAE1, HBA1, RPS10, SRP54, EIF4H, CDC42, GNE, ALDH16A1, RBM3, DDTL, HNRNPH3, RPS26, GOLT1B, RAB5A, EHD1, PPP1R11, IKBKB, PARP4, CORO1C, TMED2, RMDN1, TLN1, ITGB5, ANXA7, EMC2, TAGLN, NDRG2, CMPK1, PCNA, ABI3BP, BROX, TMED10, TSNAX, SNRPB, NDUFA8, SDHA, PFKL, THBS3, PDCD6IP, NRDC, APOC3, CBX5, RPL30, CHMP4B, OTUB1, IQGAP1, CRMP1, YWHAQ, NUDT5, LIMS1, PSMA1, MARVELD1, ACTB, ADRM1, ANKS1A, CFL1, SRI, ANK3, HMOX1, ARHGAP45, COL6A1, PRKCSH, TPD52L2, PGM5, PMVK, LAGE3, CHERP, CYP27A1, ATP2A2, TBL1XR1, COL4A6, GGCT, UBE2H, TOMM40, RTCA, DNM2, GBF1, UBE2E1, NHLRC2, TGFB1I1, LGALS3, NUP160, PPP1R14B, VDAC2, TXNDC17, VBP1, STX7, CBR4, STAT1, VARS1, RAP2B, WASF2, RAB31, SCAMP1, AK1, NQO2, MLEC, SPRY1, CNN3, PPP6R3, CA2, NAPG, DTD1, AKR1A1, PRPSAP2, RBBP4, MT-ND1, ADH5, NDUFS5, RPL23A, TRPM1, DGKA, SFXN3, DCHS1, CANX, DCN, HSPBAP1, SEPTIN8, IMPA1, UBFD1, RNPEP, VAMP3, AK3, CALR, MT-CO2, MIF, HDDC2, OFD1, CSDE1, VAPB, ANXA3, CPQ, UBLCP1, YWHAZ, HSPA12B, COG4, PDE2A, WARS1, LGMN, PAWR, ARHGEF11, TNPO3, NUCLEOLIN, DDAH1, PGRMC1, GOLGA2, FGF2, DIAPH2, PPP1R12C, MICOS13, DUSP23, NPM1, GLIPR2, SCCPDH, BAG2, ESYT2, ACACA, RPL27A, FKBP7, ANP32B, EMC4, VPS25, RPS17, HPCAL1, AIFM1, COPS7A, QPRT, SERPINA3, KRT14, PML, LAMB2, HNRNPH1, RAB6A, PDLIM1, BPNT1, COMTD1, SCYL1, PEF1, PDE12, MOB4, ALB, MRPL11, COL6A2, HDGF, AP2B1, BANF1, RAB5B, SELENBP1, LSS, NDUFB11, MAP1A, SAA1, C1QBP, RBM14, FBN1, PTGS1, TPD52, ATP5MF, ATP5F1A, MRC2, ATXN3L, GCDH, ADISSP, CDC42EP2, PSME1, PDHA1, KHSRP, MAOA, PYCR2, CFAP210, SRSF5, ARMC9, NIT2, MTREX, PALM2AKAP2, FKBP2, ATP5IF1, TKT, RPS15, GALM, HDHD5, NONO, DDOST, THUMPD1, SOD2, TUBAL3, SPRY4, SRRT, MARCKSL1, METTL26, STAT5B, ADH4, CCT6A, SLC25A1, SPRYD4, COPS4, CAB39L, BTF3L4, CRYAB, CLGN, API5, SSBP1, MRC1, PGAM1, XRCC5, PSMD13, AP3B1, NUDT3, GFER, ARMC1, APOA2, KIF5B, KDM3B, PDE3A, ACOT1, UBE2V1, DES, S100A9, HYPK, SNRPF, FAM107B, CDH11, TFRC, RAP1GDS1, IRAG2, SLC25A3, NDUFB10, TMEM126A, TMEM87A, EML4, MMUT, NAA50, TRIOBP, ACAT2, NAP1L1, KDM5C, HINT3, ATP5F1D, ITGAV, GSS, PSME3, SMARCC2, RPS27A, VAV2, NDUFV2, CD47, MIMS1, KRT1, EIF3D, FNTA, AP2A1, NAPRT, GFM1, ARFIP1, ISOC1, CNOT11, TRIR, ARFGEF3, CTNND1, COPA, C11orf68, TKFC, PARP10, PSMB5, ATG3, GIT2, GDI2, NCK2, UBXN1, CPSF7, LAMA4, GCLC, RPS8, SAMM50, CD34, RPS2, ATP6V1G1, OGDHL, OR1M1, STAT3, DYNLL1, HP1BP3, NAXE, PTPN11, CBX3, RBPMS, ILK, NARS1, PTGR1, A1BG, ATL3, RPL15, SRSF2, ALDH4A1, PEA15, LTBP4, XRCC6, UBE2D2, KARS1, WDR1, PROM1, SNRPD2, RTN2, HLA-DRA, APOO, LRCH1, CBR1, VASP, GMFB, TRAPPC2, MTDH, MYH13, FKBP10, UBXN6, PFAS, NRBP1, NAP1L4, RIC8A, RUVBL2, SEC22B, RPLP0, GDI1, SDHD, TYMP, GYG1, SMC3, DNAJC13, SRP68, CSE1L, PSMF1, GFUS, MIA3, CYB5R1, HBG1, VCL, GLRX5, TWF2, CISD2, PNPO, PIP4K2C, CAND1, CBR3, PTER, HMGB2, ALDH1A1, AK2, ST13, HPRT1, RIGI, SERPIND1, AKAP9, ARF6, EFEMP2, GLYR1, PDIA4, SMARCE1, SNX27, ARPC5L, SYNPO2, FAF1, UGP2, NUP133, VPS28, HNRNPDL, TIAL1, COMT, NAGK, DDX17, CLU, MRPL43, MYL9, MRPL40, NIBAN1, VAC14, GRP, ENPEP, JAK1, ADSL, AIMP2, ARF4, PRPF19, MICU1, VDAC3, RMDN3, AIP, SLC25A13, AHCYL2, CZIB, C8G, ATXN2L, ITSN2, DNAJA1, CRYZ, NQO1, CYCS, MAPRE3, COX5B, TTC1, VAMP2, STRAP, VAPA, RTN4, VCP, PGM1, TPRKB, FGA, NACA, SSR1, SCRN1, AP1G1, YWHAE

Column: cas0106-0115-sd2.xlsx-Table_S6-Unnamed_1
Caption: tissue sections from 156 other GIST cases were examined immunohistochemically for independent validation (Suppl. **Table S1**)
Genes (53): SUCLG2, DPYSL2, KGD4, NNT, NDUFA8, PML, AHNAK, SSR1, HTRA2, PRKD1, LIMS1, MMUT, TPP1, CAVIN3, SPAG9, CD34, ISYNA1, RIDA, HMGB2, GTF2B, PIK3AP1, GRHPR, STOML2, RAD23B, RABGAP1, TRAP1, AGFG2, MCCC2, VAV2, LPCAT2, RPS11, ASF1A, HSPA9, HADH, TNN, TNC, DNPH1, CYCS, CAPG, SLC25A6, ITPK1, ABCC4, TGOLN2, EPS15, EIF4E, TOLLIP, CLIC2, CDC42EP5, FHL1, TDRP, FHL2, CADM1, BACC1
